Paper: PMC11594228
Gene lists read by software from the paper's tables and supplementary files (Rummagene). Names were converted to human gene symbols, whatever the organism studied; row order is not kept.

Column: foods-13-03671.nxml-Table_5-No
Genes (6): C2, C3, C4A, C5, C6, C7
